Paper: PMC11685475
Source: Rummagene, which extracts columns of genes from supplementary tables. Genes are given as human symbols even where the study used another organism, and not in the table's order.

Column: 41598_2024_82957_MOESM1_ESM.pdf-2-Gene
Genes (9): GNLY TFEB GZMB TBX21 EOMES GZMA PRF1 AMBRA1 RUNX3
